Gene lists read by software from the paper's tables and supplementary files (Rummagene). Names were converted to human gene symbols, whatever the organism studied; row order is not kept.

Genes (7): MYF6 MYMK MYOD1 TBP MYF5 MYOG PAX7
Column: animals-13-01887.nxml--Gene

Paper: PMC10251866
